Source: Rummagene, which extracts columns of genes from supplementary tables. Genes are given as human symbols even where the study used another organism, and not in the table's order.

Genes (16): CACNA1C, CHRM1, DGCR8, DICER1, DRD2, DROSHA, GRIK3, GRIN2B, HCRTR1, HTR3C, HTR5A, NPY, NRG1, NTRK2, RELN, XPO5
Column: fncel-08-00325.nxml--Unnamed_0

Paper: PMC4197648
